Paper: PMC11390501 (part 1 of 2)
Gene lists read by software from the paper's tables and supplementary files (Rummagene). Names were converted to human gene symbols, whatever the organism studied; row order is not kept.

Column: Table4.csv--Supplementary_Table_4_13_signature_genes_of_cancer_functional_state_from_cancerSEA
Genes (73): ACVRL1, ADGRA2, ANGPT1, ANGPT2, BMPER, CCBE1, CCND2, CD34, CDC42, CIB1, CRIPTO, E2F7, E2F8, EDN1, EFNB2, EGR3, EPHB4, ESM1, FGF18, FGF2, FGFR1, FLT1, FLT4, FN1, FOXC2, GPLD1, GREM1, HEY1, ID1, ITGA5, ITGAV, ITGB1, JAG1, JAG2, JMJD6, KDR, LOXL2, MAPK14, MMP14, NOTCH1, NR4A1, NRARP, NRP1, OTULIN, PARVA, PDGFA, PDGFRB, PGF, PIK3CA, PIK3R1, PTGS2, PTK2, PTK2B, RAMP2, RNF213, ROBO1, RSPO3, SEMA5A, SHC1, SOX18, SPP1, SRF, SRPX2, STC1, TAL1, TEK, TNFAIP6, TYMP, VAV2, VCAN, VEGFA, VEGFC, VEGFD

Column: Table4.csv--Unnamed_1
Genes (65): AEN, AIFM1, APAF1, ATF4, ATM, BAK1, BBC3, BCAP31, BCL10, BCL2L11, BID, BMF, BOK, BRCA2, CASP2, CASP4, CASP9, CDIP1, CIDEB, COA8, CRADD, DAB2IP, DAPK3, DDIT3, DDIT4, DEDD2, DNM1L, DYRK2, E2F2, EP300, G0S2, GSN, IFI16, INHBA, KRT8, LGALS9, MLLT11, MOAP1, NFATC4, NUPR1, P2RX7, PHLDA3, PMAIP1, POLB, PPP1R13B, PPP2R1B, PPP2R5C, PYCARD, RIPK3, SHISA5, SIVA1, SKIL, SNW1, SORT1, STK3, STK4, TIMP3, TMEM109, TNFRSF12A, TNFRSF1A, TNFRSF1B, TNFRSF21, TP53BP2, USP28, WWOX

Column: Table4.csv--Unnamed_2
Genes (137): AKIRIN2, ANLN, ANP32E, APEX2, ASF1B, ATAD2, AURKA, BORA, BRIP1, CASP8AP2, CBX5, CCNA2, CCNB2, CCND1, CCNE1, CCNE2, CCNF, CDC25A, CDC25B, CDC25C, CDC45, CDC6, CDCA2, CDCA3, CDCA5, CDCA7L, CDCA8, CENPA, CENPE, CENPM, CENPW, CHAF1A, CHAF1B, CKAP2L, CKAP5, CKS1B, CKS2, CLSPN, DEPDC1B, DHFR, DLGAP5, DSCC1, DSN1, DTL, DTYMK, E2F5, ECT2, ENOSF1, EXO1, FANCI, FEN1, GAS2L3, GCLM, GINS2, GRPEL1, GTSE1, H1-0, H2AX, H4C3, HELLS, HJURP, HMGB3, HMMR, INTS8, KIF11, KIF22, KIF23, KIF2C, KIF5B, KIFC1, KPNA2, LBR, LYAR, MCM4, MCM5, MCM6, MCM7, MKI67, MND1, MRPS18B, MZT1, NASP, NCAPD2, NDC80, NEK2, NUCKS1, NUF2, NUP37, NUSAP1, ORC6, PBK, PCNA, PIF1, POLA1, POLA2, POLD3, PRC1, PRIM1, PRR11, PSRC1, PTTG1, RAD21, RAD51AP1, RAN, RANGAP1, RFC2, RFC3, RFC4, RFC5, RPA2, RRM1, RRM2, SACK1D, SAP30, SHCBP1, SLBP, SMC4, SRSF3, TACC3, TIPIN, TMPO, TOP2A, TROAP, TTK, TUBB, TUBB4B, TUBG1, TYMS, UBE2T, UBR7, UHRF1, UNG, USP1, VRK1, WDR76, ZWILCH, ZWINT

Column: Table4.csv--Unnamed_3
Genes (201): ABL1, ACVR1, ADA, AGT, AKT1, ANXA1, ARX, ATG5, ATOH1, ATP11C, ATP2B2, ATP7A, AXL, BATF, BCL11B, BCL2, BCL3, BLOC1S6, BMP10, BMP2, BMP6, BRAF, CASP8, CAV3, CCL19, CCNB1, CD86, CDC42, CDH2, CDK1, CDON, CEBPA, CEBPB, CLIC5, CREB1, CSF1, CSF1R, CSF2, CYP26B1, DCSTAMP, DLL4, DRD1, EDN3, EDNRB, EMX1, EOMES, EP300, EPHA2, ERBB4, ERCC2, FADD, FAM20C, FGF8, FGFR1, FGFR2, FLT3LG, FOXA1, FOXC2, FOXP1, GATA1, GATA4, GATA6, GDF7, GDNF, GDPD5, GNAS, GSX2, HDAC2, HEY2, HHEX, HIF1A, HMGB1, HOXA5, IGF1, IL11, IL12B, IL15, IL2, IL20, IL23A, IL23R, IL31RA, IL4R, ILK, INSM1, IRF4, JAG2, JUN, JUNB, KDM1A, KDM6B, KIT, KITLG, LAMB2, LEF1, LEP, LGALS1, LGALS9, LHFPL5, LHX1, LIF, LMNA, LYN, MAML1, MAP2K1, MAPK14, MAPK3, MCOLN3, MEF2A, MEF2C, MESP1, MMP14, MTOR, MYF5, MYF6, MYH9, MYLK3, MYO7A, MYOD1, MYOG, NCKAP1L, NFATC2, NFIB, NHERF1, NKAP, NKX2-1, NKX2-3, NRG1, NRP1, NTRK1, NTRK2, OCSTAMP, OVOL2, PAFAH1B1, PAX2, PDZD7, PF4, PITX2, PLS3, POU4F3, PPARG, PRDM1, PROM1, PROX1, PSEN1, PTGER4, PTN, PTPN11, PTPRZ1, RAC1, RAG1, RB1, RELB, RUNX1, RUNX2, RXRA, SAV1, SCRIB, SEC24B, SEMA4A, SEMA7A, SHOX2, SLC4A7, SLITRK6, SMAD4, SNAI1, SOD1, SOX10, SOX11, SOX4, SOX6, SP3, SPI1, SRF, STAT5B, STK11, STRC, SYK, TAL1, TENM4, TGFB2, TGFBR2, THRA, TMC1, TMEM100, TNFSF11, TNFSF9, TP63, TRAF6, TSC1, TSPAN2, VEGFA, WDPCP, WNT11, WNT5B, WNT7A, WNT8A, WT1, ZAP70, ZBTB1, ZEB2

Column: Table4.csv--Unnamed_4
Genes (110): ABRAXAS1, ARID3A, ATM, ATR, AURKA, BABAM1, BABAM2, BAX, BCL2L2, BLM, BRCA1, BRCA2, BRCC3, BTG2, CARM1, CASP2, CCNA2, CCNB1, CCND1, CDC25C, CDK1, CDK2, CDK5RAP3, CDKN1A, CDKN1B, CHEK1, CHEK2, CNOT1, CNOT10, CNOT11, CNOT12, CNOT2, CNOT3, CNOT4, CNOT6, CNOT6L, CNOT7, CNOT8, CNOT9, CPAP, CRADD, DNAJA1, DTL, E2F1, E2F4, E2F7, FANCI, FOXM1, FOXN3, FOXO4, GADD45A, GML, GTSE1, HIC1, HIPK2, HMGA2, ING4, KAT5, MAD2L2, MDM2, MDM4, MRE11, MUC1, NBN, NEK11, NPM1, PCBP4, PCNA, PIDD1, PLAGL1, PLK2, PLK3, PMAIP1, PML, PPP2R5C, PRKDC, PRMT1, PSMD14, PSME4, RAD9A, RBBP6, RBL2, RBM38, RGCC, RNF168, RPA2, RPS27A, RPS3, RPS6KA6, SFN, SOX4, SP100, SPIDR, SYF2, TAOK3, TFAP4, TFDP1, TFDP2, TP53, TP63, TP73, TRIAP1, UBA52, UBB, UBC, UBE2N, UIMC1, USP1, XPC, ZNF385A

Column: Table4.csv--Unnamed_5
Genes (119): ALKBH2, ALKBH3, APEX1, ATM, ATR, BLM, BRCA1, BRCA2, BRIP1, CCNH, CCNO, CDK7, CETN2, DDB1, DDB2, ERCC1, ERCC2, ERCC3, ERCC4, ERCC8, EXO1, FANCA, FANCB, FANCC, FANCD2, FANCE, FANCF, FANCG, FANCL, FANCM, FEN1, GTF2H1, GTF2H3, GTF2H4, GTF2H5, H2AX, HMGB1, HMGB2, LIG1, LIG3, LIG4, MAD2L2, MBD4, MGMT, MNAT1, MPG, MRE11, MUTYH, NBN, NTHL1, OGG1, PALB2, PARP1, PCNA, POLA1, POLB, POLD1, POLD2, POLD3, POLD4, POLE, POLE2, POLH, POLI, POLK, POLL, POLN, POLR2C, POLR2D, POLR2E, POLR2F, POLR2G, POLR2H, POLR2I, POLR2J, POLR2K, PRKDC, RAD23B, RAD50, RAD51AP1, RAD51B, RAD51C, RAD51D, RAD52, REV1, REV3L, RFC1, RFC2, RFC3, RFC4, RFC5, RIF1, RPA1, RPA2, RPA3, RPS27A, RRM2B, SIRT1, SMUG1, SSRP1, TDG, TDP1, TOP3A, TP53, TP53BP1, UBA52, UBE2N, UBE2V2, WRN, WRNIP1, XAB2, XPA, XPC, XRCC1, XRCC2, XRCC3, XRCC4, XRCC5, XRCC6

Column: Table4.csv--Unnamed_6
Genes (90): ACTA2, ANLN, BGN, BRCA1, CAMK2N1, CCN2, CD44, CDH11, CDH2, CENPA, COL1A1, COL1A2, COL3A1, COL4A1, COL5A2, COL6A2, CTSB, CXCL6, DAB2, DCK, DDR2, ECM1, EFNA1, ENC1, ENOPH1, EPB41L5, ERG, FAP, FBLN2, FBLN5, FBN1, FGF8, FN1, FOXC2, FSTL1, GAS1, GSC, HAS2, HEY1, HEY2, HIF1A, HMMR, HTRA1, IGFBP4, ITGAV, LEF1, LOXL2, LUM, MCM3, MCM7, MKI67, MMP1, MMP14, MMP2, MYL9, NR2F1, NT5E, ODC1, OLFM1, ORC6, PCOLCE, PDGFRA, PLAUR, PLK4, POSTN, PPIC, PRRX1, PTX3, RBL1, RGS4, S100A4, SDC1, SDCBP, SERPINH1, SNAI1, SPOCK1, TAGLN, TGFBR1, TGFBR3, TIMP1, TMEM100, TNC, TUBA1A, TUBB3, TWIST1, VCAN, VIM, WNT16, WNT2, WNT5A

Column: Table4.csv--Unnamed_7
Genes (83): ADM, ADORA2B, AK4, AKAP12, ALDOC, ANG, ANGPTL4, ATF3, BHLHE40, BNIP3, BNIP3L, CA12, CA9, CAV1, CCNG2, CITED2, CXCR4, DDIT4, DUSP1, EFNA1, EGLN1, EGLN3, ENO2, ERO1A, F3, FAM162A, FOS, GYS1, HIF1A, HILPDA, HK1, HK2, HMOX1, IGFBP3, IL6, JMJD6, JUN, KDM3A, KLF6, KLF7, KLHL24, LDHA, LOX, MAFF, MIF, MXI1, NDRG1, NFIL3, NR3C1, P4HA1, P4HA2, PAM, PDGFB, PDK1, PFKFB3, PFKFB4, PFKP, PGF, PGK1, PGM1, PLAUR, PLIN2, PLOD2, PPFIA4, PPP1R3C, RNASE4, SAP30, SAT1, SERPINE1, SLC2A1, SLC2A3, SPAG4, STBD1, STC1, STC2, TGFBI, TMEM45A, TPI1, TXNIP, VEGFA, VLDLR, ZNF292, ZNF395

Column: Table4.csv--Unnamed_8
Genes (112): ACOD1, ACSL1, ATP2B1, B4GALT1, BMP2, BTG2, CCL18, CCL2, CCL20, CCL23, CCL3, CCL4, CCL5, CCL7, CCL8, CCR2, CCR7, CCRL2, CD44, CD55, CD6, CD80, CEBPB, CSF1, CSF3, CXCL1, CXCL10, CXCL11, CXCL2, CXCL3, CXCL6, CXCL8, DENND5A, DRAM1, EDN1, EREG, F12, F3, FCER1G, FFAR2, FOSL1, FSCN1, FUT4, G0S2, GCH1, GPC3, HIPK2, ICAM1, ICOSLG, IER3, IL12B, IL18, IL1A, IL1B, IL1R1, IL23A, IL6, IRAK2, ITGB8, JAG1, KDM6B, KIF1B, KLKB1, LIF, LITAF, MAFF, MAP2K3, MARCKS, NAMPT, NFKB1, NFKB2, NFKBIA, NINJ1, OLR1, OSM, OSMR, PLAUR, PLPP3, PPP1R15A, PTGS2, PTX3, RASGRP1, REL, RELA, RELB, RGS16, RIPK2, RNF144B, S100A8, SDC4, SERPINB2, SERPINE1, SLC1A2, SLC28A2, SNN, SPHK1, STAT5A, THBS1, TLR2, TLR7, TNF, TNFAIP2, TNFRSF9, TNFSF4, TNFSF9, TNIP1, TNIP2, TRIP10, TSLP, VCAM1, WNT5A, ZC3H12A

Column: Table4.csv--Unnamed_9
Genes (97): ADAM12, AEBP1, AKR1B1, AMD1, ASPN, ATP5PB, BAG1, BGN, C1QB, CALD1, CAPG, CBX1, CCN1, CCNE1, CDH11, CEMIP, CKS1B, CKS2, CLEC4A, COL10A1, COL11A1, COL1A1, COL1A2, COL3A1, COL5A1, COL5A2, COL6A2, COL6A3, COMP, COPZ2, CRISPLD2, CSE1L, CTSK, DAB2, DDX5, EDNRA, FAP, FBN1, FN1, GNAS, GREM1, H2AZ1, HEY1, HMGB2, HNRNPDL, HNRNPM, HNRNPU, HSD17B4, IFI30, INHBA, ITGBL1, LAMB1, LAMC1, LGALS1, LOX, LOXL2, LRRC15, LRRC17, LUM, MFAP5, MMP11, MMP2, MXRA5, NDUFB7, NID2, NOX4, NUAK1, OLFML2B, PDGFRB, PLAU, PNN, POSTN, PPIC, PROS1, PRRX1, PSMA2, PSMB4, RALY, RGS4, RRAS2, SEPHS2, SLC25A5, SNAI2, SPOCK1, TGFBI, THBS2, THY1, TMEM158, TNFAIP6, TP53I3, TUBB, TUBB6, TXNDC9, UBE2V2, VCAN, WWTR1, YBX1

Column: Table4.csv--Unnamed_10
Genes (166): ACKR3, AFP, AGR2, AKT1, ALDH1A1, ANGPTL4, ANXA1, ANXA2, AQP5, ATF3, AURKA, AXL, B2M, BMI1, BMP2, BRAF, BSG, CA9, CCDC88A, CCN1, CCN2, CCND1, CCR7, CD24, CD274, CD44, CDCP1, CDH17, CDH2, CEACAM1, CEACAM5, CLIC1, CRP, CTNND1, CTSB, CTSK, CTSL, CTTN, CXCL12, CXCL2, CXCL8, CXCR2, DDR2, EGF, EGFR, EGR1, EPAS1, EPCAM, ERBB2, ERBB3, ESR1, ESR2, EZH2, EZR, F2RL1, FGFR1, FLOT2, FLT1, FLT4, FN1, FOXC2, FOXM1, GLI1, HGF, HIF1A, HMGA1, HMGA2, HPSE, ID1, IDO1, IGF1R, IGF2BP3, IL6, ITGA3, ITGA5, ITGA6, ITGAV, ITGB1, ITGB3, JAG1, KDR, KRAS, KRT19, L1CAM, LAMC2, LASP1, LGALS3, LOX, LOXL2, MACC1, MCAM, MDM2, MET, MIF, MKI67, MME, MMP1, MMP11, MMP13, MMP14, MMP2, MMP3, MMP7, MMP9, MSN, MST1R, MTA1, MTDH, MUC1, MYC, NEDD9, NOTCH1, NTRK2, PCNA, PDGFRA, PDPN, PIK3CA, PKM, PLAU, PLAUR, POSTN, PRKCI, PROM1, PSCA, PTGS2, PTHLH, PTK2, PTP4A3, PTTG1, PXN, RAB25, RAC1, RELA, RHOC, ROCK1, S100A4, SATB1, SDCBP, SELE, SELP, SLC2A1, SNAI1, SNAI2, SNCG, SOX4, SPARC, SPP1, SRC, STAT3, STMN1, TERT, TGFBI, TGM2, TIMP1, TMPRSS4, TNFSF11, TYMP, VCAN, VEGFA, VEGFC, VEGFD, VIM, WASF3, YAP1, ZEB1, ZEB2

Column: Table4.csv--Unnamed_11
Genes (88): ABL1, ADK, AGER, ASCL1, ASPM, BAX, BCL2, BMP10, BMPR1A, BMPR2, BUB1B, CCL5, CCNA2, CCNB1, CCND1, CD24, CD34, CD40, CD40LG, CD74, CD86, CDC20, CDK1, CTC1, CX3CL1, CYBA, DCT, DISC1, DLGAP5, DOCK7, EBI3, ESR1, FGF7, FGF9, FGFR1, FZD3, GINS1, HIF1A, HMGB1, HMGB2, ID2, ID4, IGF1, IGFBP2, IL13, IL18, IL2, IL23A, IL4, IRS2, KIF14, LEF1, LHX5, MED1, MELK, MIF, MKI67, MYC, NRARP, NUMBL, OSR1, PDGFB, PRKD1, PTPRC, RACGAP1, RIPK2, SEMA5A, SLAMF1, SMO, STAT1, STAT5B, SYK, TBX1, TEK, TK1, TLR4, TNFRSF4, TNFSF4, TNFSF9, TOP2A, TP63, VEGFA, WNT1, WNT2, WNT3A, WNT7A, XBP1, ZNF335

Column: Table4.csv--Unnamed_12
Genes (66): ALOX5, ANXA5, AREG, CCL19, CCL20, CCL8, CREM, CRHBP, CXCL1, CXCL10, CXCL11, CXCL13, CXCL2, CXCL3, CXCL5, CXCL6, CXCL8, CYTIP, EMP1, EVI2A, FNBP1, FXR1, GBP2, GLIPR1, GUCY1A1, H1-0, H2AC6, H2BC12, H2BC21, HBB, HLX, IL18R1, IL1B, INHBA, JUN, MAFF, MLLT3, MPZL2, NFAT5, NR4A2, NRIP1, OPTN, PCDH9, PMCH, PPFIBP1, PTGS2, PTPRC, RBPMS, RGS1, RHAG, SERPINB2, SPTBN1, SVIL, TCF7L2, TFPI, TGFB1I1, TM4SF1, TNFSF10, TNFSF4, TPBG, TPSB2, TRA2A, TRA2B, TSPAN31, VNN1, ZBTB10

Column: Table3.csv--Supplementary_Table_3_Signature_genes_of_each_metaprogram
Genes (30): ADM, ATF3, BIRC3, CXCL2, DNAJB1, DUSP1, DUSP6, EGR1, ELF3, ERRFI1, FOS, FOSB, GADD45B, GDF15, HES1, HMGCS1, HSPA1A, HSPA1B, HSPA6, IER2, IRF1, JUN, KLF6, NFKBIZ, PDK4, RND3, SOX4, TRIB1, ZC3H12A, ZFP36

Column: Table3.csv--Unnamed_1
Genes (30): ADH1A, ADH1B, AKR1C4, APCS, APOA1, APOM, CYP3A7, FABP1, FGG, FGL1, GSTA1, GSTA2, HP, HPR, HPX, HSD17B6, KNG1, LBP, LEAP2, MSMO1, ORM1, ORM2, SAA4, SCD, SERPINA11, TDO2, TF, TM7SF2, TMT1B, TTR

Column: Table3.csv--Unnamed_2
Genes (30): BIRC5, CCNB1, CCNB2, CDC20, CDCA3, CDK1, CDKN3, CENPF, CENPM, CENPW, CKS2, H2AZ1, HMGB2, MAD2L1, MKI67, NUSAP1, PCLAF, PRC1, PTTG1, RRM2, SMC4, STMN1, TK1, TOP2A, TPX2, TUBA1B, TYMS, UBE2C, UBE2T, ZWINT

Column: Table2.csv--Unnamed_1
Genes (84): ACSM2B, ADH1B, ADH4, ADIRF, AFMID, AGR2, APMAP, APOA1, APOC2, APOC3, APOH, ATF3, B2M, BIRC5, BZW1, C1QB, CCN1, CD24, CD46, CD52, CENPW, COXFA4L2, COXFA4L3, CST3, CXCL10, CYBA, CYP2C8, CYP3A5, CYP7A1, ENO2, ENPEP, FASN, FOSB, FYB1, GC, GPX2, GSTA2, H4C3, HP, HPX, IL6R, INSR, KIAA0040, KLF6, LBP, MIEN1, MPC1, NDRG1, NDUFB9, ORM1, PAGE2B, PBK, PCLAF, PCSK6, PDZK1IP1, PIGR, PPDPF, PTTG1, RHOB, RNF213, RTF2, S100A10, S100A4, S100A6, SDS, SEM1, SPAG4, SPINK1, SQSTM1, SRGN, STMN1, TF, TMEM245, TNXB, TOP2A, TP53INP1, TUBA1B, TYMS, UBD, UCHL1, UGT2B15, UGT2B7, VEGFA, VIM

Column: Table2.csv--Unnamed_2
Genes (81): ADH1A, AGT, APOA1, APOA2, APRT, ARG1, ASAP1, ATF3, ATP2A2, B2M, BIRC5, C1QA, CCN2, CD320, CD3G, CD74, CDC20, CDH1, CFHR1, CPS1, CSTA, CXCL1, CXCR4, CYP27A1, CYP2B6, CYP3A7, CYP4A11, ECH1, EGR1, ENO1, ENO2, FABP1, FAM13A, FGL1, FTH1, GCSH, GSTA1, H1-2, H2AZ1, HGD, HMGCS2, HSD17B13, HSPH1, IGFBP1, IGFBP2, IGFBP3, IGFBP4, INSIG1, JUN, JUND, KRT7, LGALS3, MGST1, MGST2, MTLN, MYADM, NQO1, PAEP, PCLAF, PGRMC1, PLPP2, PPA1, PTTG1, RRM2, S100A11, SEPHS2, SLC5A6, SMDT1, SMIM29, SPINK1, STMN1, TFF1, TMEM141, TMEM45A, TOP2A, TUBA1B, TXNDC12, UBD, VSIR, WBP1, ZWINT

Column: Table2.csv--Unnamed_3
Genes (90): A1BG, ACSM2A, ADGRG6, ADH1B, AKAP12, ANG, AP1M2, APOC3, APOF, APOH, APOL1, ARHGDIB, ASPM, BIRC5, BLVRA, BTF3, CA9, CD74, CDC42EP1, CKS2, COQ4, CRIP1, CRP, CTTNBP2, DHCR24, DUSP2, EGR1, FABP5, FAT1, FOS, FOSB, GNAQ, GPC3, GPX3, GSTA2, H2AZ1, H4C3, HMGB2, HSPA6, IFI27, IL32, JUND, KLF6, KNG1, KTN1, LAMTOR4, LARP1, LCAT, MAD2L1, MKI67, MRPL51, MT1A, MT1X, NDRG1, NEDD8, ORM2, PAGE4, PCK1, PCK2, PCLAF, PGAP6, PLEKHF1, PON1, PPARA, PSTPIP1, PTPRC, PTTG1, RHBG, RIDA, S100A11, SERPIND1, SERPING1, SERTAD3, SGO1, SLC20A1, SOX4, SPINK1, STMN1, TAT, TDO2, TMEM176B, TMEM59, TRIM25, TSHZ2, TUBA1B, TUFM, TYROBP, UBD, UBE2C, ZWINT

Column: Table2.csv--Unnamed_4
Genes (88): ACOT13, ADH4, AMBP, APOA1, ATF3, ATP5F1C, BIRC5, BTG2, CCL5, CCNB1, CD24, CDK1, CEBPA, CENPU, CIAO2B, COXFA4, CTNNB1, CTSA, CYP17A1, CYP2E1, DNAJB4, F12, FABP1, FAM3B, FN1, GAGE1, GCAT, GLUL, GPSM3, GSTA1, H2AZ1, H4C3, HIGD2A, HILPDA, HNRNPA0, IGSF23, ITIH2, KLRG1, KNG1, LGALS3, LGALS4, MAD2L1, MPC2, MRPL52, MT1X, NFKBIZ, ORM1, ORM2, PAGE1, PDLIM3, PEG10, PLAAT4, PPP1R15A, PRRC2A, PTTG1, RALB, RANBP1, RDH16, REG3A, ROBO1, RTKN, S100A6, SDC4, SEC61G, SEMA6A, SERTAD1, SGK1, SLC13A3, SLC22A7, SLC38A3, SLC3A1, SMC4, SMIM26, SPAG4, SRGN, STMN1, TDO2, THBS1, TKFC, TLE4, TNFRSF12A, TSPAN13, TUBA1B, TYROBP, VIM, VMP1, VTN, WSB1

Column: Table2.csv--Unnamed_5
Genes (88): ALDOA, ANGPTL8, APOB, APOM, ARFGEF3, ARG1, ATOX1, ATP5PF, BLVRB, BNIP3, CENPF, CENPW, CFHR1, CISD3, CUX2, CYP3A5, CYP4F3, DCXR, DNAJB1, DUSP4, EFNA1, EIF5A, ELF3, ERRFI1, F2, FAM13A, FAM241A, FOS, GBP1, GDA, GLUL, GNMT, H2AZ1, HAL, HES1, HMGB2, HMGCS1, HSD11B1, HSPA5, IL32, IQGAP2, LCN2, LECT2, LEPR, MASP2, MS4A4A, MT1A, MYC, MYL6B, NR4A2, NUSAP1, ORM1, OSR2, PAG1, PBK, PCLAF, PLIN2, PLK2, PPP1R1A, RBM47, RBP4, S100A11, S100A13, SELENOM, SERPINA11, SERPINF2, SLC27A5, SMC4, SOX4, SPC24, SPTBN1, STAT3, STMN1, TAP1, TAT, TCEAL9, TDO2, TMSB4X, TNFRSF12A, TP53INP1, TTR, TUBA1B, TYMS, UBE2C, UBE2S, YIPF6, ZFAND2B, ZG16

Column: Table2.csv--Unnamed_6
Genes (86): A2M, ABCB4, ACOX2, ADH1C, ALB, ANGPTL8, APOA1, APOA2, APOC2, APOC3, APOF, ARF4, BCHE, BIRC3, BIRC5, BNIP3, BTG2, CALM2, CCT5, CD163, CDC20, CDK1, CEBPA, CFDP1, CKS1B, CKS2, COXFA4L2, COXFA4L3, CXCL2, DEPDC1, DIO1, EMP3, F5, FGF21, GDF15, GPAM, GPT, HCLS1, HIBCH, HMGB2, HMGCS2, HSBP1L1, HSD17B6, HSPA1B, IDI1, IGF2, IRS2, KHDC4, LBP, LDHB, LTB, MAD2L1, MCM7, MKI67, MPC1, NEDD9, NFKBIZ, NKG7, NTM, NUDT8, OCIAD2, ORM2, PAG1, PLEC, PPIB, PPP2R1B, PRDX6, PSMB4, RAN, REG1A, RUNX3, SERPINE1, SF1, SLC1A2, SLCO1B3, SMIM14, SPP1, SQOR, TENT5A, TF, TK1, TOP2A, TTR, UBE2C, USP22, ZFAND2A

Column: Table2.csv--Unnamed_7
Genes (87): ACAT2, ACSM2B, ADH1C, AKR1C1, ALDOB, ARC, ATF3, BIRC5, CD24, CDKN3, CENPF, CENPM, CFB, COL1A1, COTL1, COXFA4, COXFA4L2, CYP2C9, DAO, DDIT4, DENND11, DHCR24, DUSP1, EIF5AL1, ELF3, EMP2, FAT1, FBP1, FGA, FGL1, FKBP11, FKBP1A, FXYD1, G6PD, GBP1, GSTA2, GTSE1, H2AZ1, HAMP, HMGB2, IFI6, IGFBP2, JUN, KLF6, KNG1, LAD1, LDHA, LYZ, MAD2L1, MAP4K4, MIF, MIIP, NEDD9, ORM1, PDK4, PIGR, PLAAT3, PLEC, PTGR1, PTPRC, RAB7A, RBM25, RBP4, RGS1, RIDA, RNASE4, ROMO1, SDC1, SDHC, SERPINA11, SERPINC1, SF3B5, SGO1, SH3PXD2A, SLC27A5, SOCS3, SRGN, TCF7L2, TK1, TMCC1, TPX2, TSPY10, TTR, UBE2C, UPP1, YIPF6, ZWINT

Column: Table2.csv--Unnamed_8
Genes (93): ACMSD, ACSL5, ACTN4, ADH4, ADIRF, APCS, APOA1, APOC1, APOH, ATP5PD, C12orf75, C20orf204, CCDC71L, CCL5, CCNB1, CCNL1, CD3E, CDC20, CDCA3, CDK1, CENPM, CENPW, CFDP1, CLIC1, COX5A, COX7B, CPS1, CST3, CYBA, CYP2C9, DMAC1, DPYS, EEF1B2, EGR1, ERO1A, ESD, EVL, FABP1, FGF21, FKBP5, FN1, FOS, FRMD4B, GGH, GPT2, H2AZ1, HAO2, HMGA1, HSD17B13, HSPA5, ITIH1, JUN, KLF6, KRT7, LSM10, MELK, MIDN, MT1G, NR4A1, NUSAP1, OCEL1, PCLAF, PCSK7, PFKFB4, PKN2, PLAAT2, PLOD2, PRC1, PSMF1, PTTG1, PWP1, RAD51AP1, SAA4, SERPINH1, SLPI, SNORC, SOD2, SRM, TAT, TFF2, TFF3, TMT1B, TNFSF14, TOP2A, TUBB, TYMP, TYMS, UBC, USB1, VCAM1, VIM, ZFP36L1, ZWINT

Column: Table2.csv--Unnamed_9
Genes (90): ADH1A, ADM, AKR1C1, ANGPTL3, ANGPTL8, APCS, APOF, APOH, APOM, ASGR1, ASPDH, ASPSCR1, ATP5PF, BID, BTF3, C12orf75, CCL20, CDK1, CDKN3, CENPF, CHRDL2, CPE, CPS1, CYP17A1, CYP2A6, EIF3B, EMP2, FASN, FXYD1, GLRX3, GMFG, GSTA1, GSTP1, H2AC6, HPD, HPX, HSD17B11, HSD17B7, HSP90AA1, IER2, IER3, IER5, IL32, ITM2A, KRT18, LCN2, LYZ, MRFAP1, MTTP, MYH7B, NCOA4, NCOA7, NDRG1, NENF, NFIC, NPW, NUSAP1, PCM1, PEG10, PGAM1, PKP2, PPCS, PRMT9, RASSF7, REG1A, RIDA, SAT1, SELENOP, SGK1, SLC17A3, SLC7A7, SLPI, SPINK1, SPP2, SRGN, STMN1, SUB1, SUMO2, TACC3, TARBP2, TENT5A, TNS3, TOP2A, TPX2, TSPAN8, TUBA1B, TUBB2B, UBE2B, VWA1, ZWINT

Column: Table2.csv--Unnamed_10
Genes (87): ADH1B, AGT, AKR1B10, AKR1C4, AKR7A3, ANLN, APOE, ASGR1, ASPM, BHMT, BNIP3, CCL28, CCN1, CCT4, CD2, CDC20, CDCA3, CEMIP2, CENPW, CFHR2, CLDN4, CLEC2B, CMYA5, COTL1, CXCL2, CXCR4, CYP2A6, CYP2B6, DDR2, EIF5, F12, FAM13A, FAM168B, FAM169A, FGG, FNIP2, FOSB, GSTA1, HBB, HDHD3, HMGB3, HSD17B11, HSPA1A, HSPA6, HSPA8, IFI30, KIAA0930, KIF21A, KNG1, KPNA2, LPGAT1, MPC1, MSMB, NDUFB1, NFKBIZ, NR1I3, OLFM2, ORM1, ORM2, PDPK1, PHKG1, PLCXD2, PLK1, PLOD2, POLR2G, POMP, PSMB3, PTTG1, RAB11FIP1, RBM5, RGS16, RHOB, RNF5, SAMSN1, SELENOM, SMIM19, SPTSSA, TF, TK1, TKFC, TM7SF2, TMEM141, TMEM14B, TPM1, UBE2C, USP1, XCL2

Column: Table2.csv--Unnamed_11
Genes (89): A2M, ABCA5, ADH1B, ADIRF, AKR1B10, AKR1C3, AKR1C4, ANG, ANGPTL4, ANGPTL8, APOC4, APOH, ARHGDIB, ARLN, ATP5F1C, ATP5F1D, ATP5PD, CADPS, CCDC146, CCNB1, CCNB2, CDC20, CENPP, CES1, CFHR3, CKS2, CLDN2, CTSS, CYP2A7, CYTIP, DUSP9, EGR2, ELF3, ERO1A, ERRFI1, FN1, FOSB, GPR183, GSN, GSTA1, GTF2IRD2, GYPC, HMGCS2, HMMR, IL32, KISS1, LRG1, MAGT1, MAP3K13, MCM7, MEAF6, MRPL52, MUC13, NAMPT, NFKBIA, NFKBIZ, NHERF2, NME2, NNMT, NUF2, ORM1, PBK, PCK1, PCLAF, PFN1, PHB1, PLOD2, PTPRC, PTTG1, RBP4, SCGN, SDC4, SEC11C, SERPINF1, SF3B6, SLC10A1, SLC40A1, SORBS1, SOX4, STK32C, TMEM45A, TOP2A, TRIB1, TTR, TUBA1B, UBE2T, UQCR10, VEGFA, ZWINT
